Paper: PMC5189935 (part 3 of 7)
Gene lists read by software from the paper's tables and supplementary files (Rummagene). Names were converted to human gene symbols, whatever the organism studied; row order is not kept.

Column: pmed.1002201.s013.xlsx-allSamples_deletion-1p31_1
Caption: HR−/HER2− samples in order to control for disease subtypes. Focal peaks are listed in **S4 Table**  Gistic2 results.(XLSX)  Click here for additional data file
Genes (126): ST6GALNAC5 TTLL7 GFI1 BTBD8 LRRC8D GBP3 INSL5 SLC35D1 FUBP1 RBMXL1 CTBS CACHD1 DYNLT5 DNAJC6 ASB17 SGIP1 EVI5 LHX8 LMO4 TMED5 PTGER3 PDE4B SH3GLB1 CLCA4 LEPROT GBP4 JAK1 EPHX4 DNTTIP2 DNAI4 GBP7 SAMD13 RAVER2 LRRC7 DNAI3 CCDC18 ZRANB2 IL12RB2 GCLM ZNHIT6 DDAH1 TYW3 GBP2 PKN2 IFI44L BCAR3 GNG5 AK4 RPAP2 BARHL2 FPGT GTF2B CDC7 ANKRD13C BRDT SERBP1 TGFBR3 DNASE2B LEPR RABGGTB MIER1 ZNF644 ODF2L DEPDC1 GNG12 ZZZ3 DIPK1A LRRC8C C1orf141 WLS PRKACB GADD45A HS2ST1 MCOLN3 BCL10 MCOLN2 ERICH3 GBP5 KYAT3 DR1 RPL5 MIGA1 GLMN CRYZ FPGT-TNNI3K DIRAS3 NEXN AK5 C1orf146 SRSF11 SYDE2 FNBP1L GBP1 RPF1 LPAR3 ABCA4 PTGFR ST6GALNAC3 USP33 NEGR1 CLCA1 CTH LRRC40 RPE65 DNAJB4 IFI44 ZNF326 IL23R COL24A1 CLCA2 C1orf52 MSH4 HFM1 ADGRL2 CCN1 ACADM MTF2 ADGRL4 LRRIQ3 GBP6 LRRC8B SLC44A5 PIGK TNNI3K SSX2IP GIPC2

Column: pmed.1002201.s013.xlsx-allSamples_deletion-18p11_21
Caption: HR−/HER2− samples in order to control for disease subtypes. Focal peaks are listed in **S4 Table**  Gistic2 results.(XLSX)  Click here for additional data file
Genes (44): KCTD1 AQP4 MIB1 NPC1 LAMA3 ANKRD29 DSG2 HRH4 ANKRD30B DSC2 CTAGE1 RNF138 RIOK3 CDH2 CHST9 POTEC SLC25A52 GREB1L SLC35D4 ABHD3 PSMA8 ZNF521 ESCO1 GATA6 IMPACT DSG3 CABYR DSG1 RBBP8 DSG4 DSC1 RMC1 TAF4B TRAPPC8 SS18 DSC3 CABLES1 ROCK1 TTR RNF125 OSBPL1A B4GALT6 SNRPD1 TTC39C

Column: pmed.1002201.s013.xlsx-allSamples_deletion-5q35_3
Caption: HR−/HER2− samples in order to control for disease subtypes. Focal peaks are listed in **S4 Table**  Gistic2 results.(XLSX)  Click here for additional data file
Genes (7): LTC4S MAML1 ADAMTS2 CANX CBY3 HNRNPH1 RUFY1

Column: pmed.1002201.s013.xlsx-allSamples_deletion-12p11_21; pmed.1002201.s013.xlsx-HR_HER2-_deletion-12p11_21
Caption: HR−/HER2− samples in order to control for disease subtypes. Focal peaks are listed in **S4 Table**  Gistic2 results.(XLSX)  Click here for additional data file
Genes (11): RESF1 FGD4 ETFBKMT DNM1L PKP2 YARS2 AMN1 SINHCAF BICD1 DENND5B H3-5

Column: pmed.1002201.s013.xlsx-allSamples_deletion-12q24_13
Caption: HR−/HER2− samples in order to control for disease subtypes. Focal peaks are listed in **S4 Table**  Gistic2 results.(XLSX)  Click here for additional data file
Genes (16): RITA1 DTX1 RBM19 TBX3 OAS2 TBX5 CFAP73 DRC10 LHX5 TPCN1 RASAL1 SDS DDX54 PLBD2 SLC8B1 SDSL

Column: pmed.1002201.s013.xlsx-allSamples_deletion-9q33_3
Caption: HR−/HER2− samples in order to control for disease subtypes. Focal peaks are listed in **S4 Table**  Gistic2 results.(XLSX)  Click here for additional data file
Genes (233): TMEM250 COQ4 ZDHHC12 MED27 AGPAT2 PBX3 ABO PAXX NR5A1 FPGS SOHLH1 ENTPD2 MRPS2 NDOR1 NTMT1 LHX3 PNPLA7 MRPL41 DNLZ ARRDC1 CIMIP2A MAPKAP1 BRD3 SLC2A6 ABCA2 MAMDC4 TOR1B ZBTB34 EEIG1 COL5A1 FAM78A SLC25A25 WDR38 TRAF2 UBAC1 SLC27A4 FUT7 LRRC8A SCAI PMPCA LCN1 AK8 DBH RALGDS PRRX2 MAN1B1 LCN2 TBC1D13 ST6GALNAC6 GTF3C4 GOLGA2 SURF4 ST6GALNAC4 NPDC1 PTPA TSC1 MIGA2 ENTR1 FUBP3 GARNL3 STPG3 FBXW5 CIZ1 PTGES ADGRD2 PRDM12 NOTCH1 CFAP157 CACNA1B SPACA9 LRSAM1 OBP2A GLT6D1 SURF6 NTNG2 TOR1A IER5L SEC16A NAIF1 NELFB RNF208 TTC16 C8G PHYHD1 NRARP ASB6 SWI5 DPP7 NCS1 DIPK1B PIP5KL1 STXBP1 SLC34A3 AJM1 UCK1 PKN3 BARHL1 OLFM1 CFAP77 SH2D3C SH3GLB2 SPOUT1 LCN6 RPL7A USP20 ZNF79 CERCAM GPSM1 NIBAN2 LCNL1 NUP214 POMT1 ZER1 ZMYND19 DNM1 SNAPC4 CLIC3 PAEP LCN9 C9orf78 STKLD1 TOR4A ADAMTS13 ENDOG NUP188 QSOX2 CDK9 UAP1L1 GFI1B MED22 HSPA5 OLFML2A AIF1L ADAMTSL2 DPM2 DOLK PIERCE1 SURF1 RPL12 PHPT1 DOLPP1 KYAT1 FCN1 SSNA1 INPP5E RAPGEF1 PSMB7 ARPC5L FCN2 ANAPC2 RXRA EXD3 TTF1 SETX GRIN1 SLC2A8 CACFD1 LCN10 SPTAN1 GPR107 CCDC183 URM1 REXO4 FNBP1 LMX1B DDX31 PRRC2B EGFL7 ODF2 GBGT1 PTGDS MYMK GOLGA1 GLE1 CRAT SARDH LCN8 CARD9 EHMT1 CYSRT1 PLPP7 ABL1 BBLN ENTPD8 RABEPK VAV2 NOXA1 GTF3C5 LAMC3 PPP6C RPL35 SURF2 CAMSAP1 WDR5 ANGPTL2 FAM163B NACC2 ZBTB43 LRRC26 OBP2B RNF224 LCN15 TOR2A C9orf50 NSMF TUBB4B CEL DPH7 DYNC2I2 GAPVD1 RALGPS1 TPRN KCNT1 AK1 SAPCD2 LCN12 QRFP RABL6 TMEM203 FIBCD1 EXOSC2 BRD3OS ENG TRUB2 MVB12B PTRH1 TMEM141 PTGES2 PPP1R26 ASS1 SET EDF1 NR6A1

Column: pmed.1002201.s013.xlsx-allSamples_deletion-14q11_2
Caption: HR−/HER2− samples in order to control for disease subtypes. Focal peaks are listed in **S4 Table**  Gistic2 results.(XLSX)  Click here for additional data file
Genes (17): OR4K17 OR11G2 OR11H12 OR4L1 OR4M1 OR11H2 OR4K13 OR4K1 POTEG POTEM OR4K5 OR4N5 OR4Q3 OR4N2 OR4K2 OR4K15 OR4K14

Column: pmed.1002201.s013.xlsx-allSamples_deletion-4p16_3
Caption: HR−/HER2− samples in order to control for disease subtypes. Focal peaks are listed in **S4 Table**  Gistic2 results.(XLSX)  Click here for additional data file
Genes (45): PIGG ZFYVE28 SLC75A1 RNF4 SLC49A3 SH3BP2 PCGF3 IDUA ZNF721 PDE6B UVSSA ZNF595 NOP14 NELFA HAUS3 FAM193A ZNF732 RNF212 SLBP ZNF718 MAEA FGFRL1 DGKQ CPLX1 GAK TMEM175 SPON2 MYL5 ADD1 SLC26A1 TMEM129 ATP5ME ASPNAT GRK4 CTBP1 NICOL1 ZNF141 NSD2 TACC3 POLN FGFR3 TNIP2 MXD4 LETM1 FAM53A

Column: pmed.1002201.s013.xlsx-allSamples_deletion-1p36_31
Caption: HR−/HER2− samples in order to control for disease subtypes. Focal peaks are listed in **S4 Table**  Gistic2 results.(XLSX)  Click here for additional data file
Genes (21): TAS1R1 PLEKHG5 CHD5 CAMTA1 DNAJC11 ZBTB48 PHF13 ESPN KLHL21 ICMT ACOT7 RPL22 THAP3 RNF207 TNFRSF25 HES3 KCNAB2 NPHP4 NOL9 HES2 GPR153

Column: pmed.1002201.s013.xlsx-allSamples_deletion-10q21_3
Caption: HR−/HER2− samples in order to control for disease subtypes. Focal peaks are listed in **S4 Table**  Gistic2 results.(XLSX)  Click here for additional data file
Genes (23): CCAR1 HNRNPH3 DNA2 TACR2 HKDC1 TSPAN15 ATOH7 HERC4 SIRT1 SRGN KIFBP SLC25A16 DDX50 VPS26A MYPN DNAJC12 HK1 PBLD RUFY2 SUPV3L1 TET1 STOX1 DDX21

Column: pmed.1002201.s013.xlsx-allSamples_deletion-19q13_42
Caption: HR−/HER2− samples in order to control for disease subtypes. Focal peaks are listed in **S4 Table**  Gistic2 results.(XLSX)  Click here for additional data file
Genes (6): GP6 FCAR NCR1 RDH13 NLRP7 NLRP2

Column: pmed.1002201.s013.xlsx-allSamples_deletion-2q35
Caption: HR−/HER2− samples in order to control for disease subtypes. Focal peaks are listed in **S4 Table**  Gistic2 results.(XLSX)  Click here for additional data file
Genes (10): TMBIM1 CNOT9 SLC11A1 AAMP GPBAR1 CATIP CTDSP1 VIL1 USP37 PNKD

Column: pmed.1002201.s013.xlsx-allSamples_deletion-15q25_1
Caption: HR−/HER2− samples in order to control for disease subtypes. Focal peaks are listed in **S4 Table**  Gistic2 results.(XLSX)  Click here for additional data file
Genes (226): ISL2 CHRNA3 SEMA4B SAXO2 STOML1 SLCO3A1 HDDC3 ISLR RAMAC BNC1 HIGD2B RHCG SELENOS MTHFS DNAJA4 BTBD1 INSYN1 CRTC3 NEO1 CPEB1 IDH2 PRMT2IP OR4F6 ISG20 TMEM202 LYSMD4 ADAMTS7 GOLGA6D CIMAP1C CTSH CYP1A2 GOLGA6L10 MORF4L1 IDH3A ADAMTSL3 GOLGA6B LRRC28 HOMER2 MFGE8 KIF23 GOLGA6L9 ALDH1A3 ARID3B ANP32A CLK3 RLBP1 ZFAND6 CEMIP TTC23 LRRC49 LMAN1L TTLL13 NOX5 ZNF774 IGF1R THAP10 WDR93 SNX33 TLNRD1 GOLGA6C ISLR2 TMC3 REC114 SCAPER EDC3 SCAMP2 ARIH1 CHRNB4 HCN4 ABHD2 PRC1 MAN2C1 TICRR STRA6 SH3GL3 NTRK3 FURIN CD276 FAM219B MESD PEAK1 FAH NR2F2 UBE2Q2 ANPEP ADPGK HMG20A CPLX3 ADAMTS17 SCAMP5 COMMD4 BBS4 PSTPIP1 CFAP161 ZNF710 HEXA HDGFL3 TBC1D21 BLM PEX11A ANKRD34C TM2D3 MAN2A2 OR4F15 FSD2 RPP25 CYP11A1 RASGRF1 ARRDC4 PSMA4 GOLGA6A LOXL1 SEC11A LARP6 FANCI PLIN1 TM6SF1 TLE3 HYKK RGMA POLG IMP3 MCTP2 NR2E3 PGPEP1L SKIC8 NRG4 IQGAP1 AKAP13 CORO2B CHD2 GDPGP1 FAM174B NEIL1 NMB MESP1 ALPK3 PCSK6 SNRPA1 ST8SIA2 TSPAN3 LRRK1 NPTN FES TMEM266 TARS3 ETFA ABHD17C CELF6 CSPG4 COX5A NGRN PARP6 AEN IREB2 RPS17 ULK3 ARPIN-AP3S2 CHSY1 RCCD1 SPATS1 CHRNA5 MEF2A GRAMD2A AP3B2 MESP2 STARD5 CRABP1 CSK RPLP1 BCL2A1 AP3S2 AGBL1 PML SH2D7 MPI SEMA7A SPESP1 IL16 RCN2 KIF7 DET1 HAPLN3 ZNF592 KLHL25 SNUPN THSD4 PPCDC SLC28A1 PKM ZSCAN2 GLCE MINAR1 SYNM WHAMM UACA ACSBG1 UBL7 FBXO22 ASB7 SIN3A LINS1 SV2B ST20-MTHFS CYP1A1 PDE8A CIB2 CCDC33 ACAN UNC45A ARNT2 C15orf40 SENP8 WDR73 PTPN9 CERS3 CIB1 LINGO1 VPS33B MRPL46 PAQR5 MRPS11 MYO9A MEX3B TMED3 TBC1D2B

Column: pmed.1002201.s013.xlsx-allSamples_deletion-1p36_33
Caption: HR−/HER2− samples in order to control for disease subtypes. Focal peaks are listed in **S4 Table**  Gistic2 results.(XLSX)  Click here for additional data file
Genes (270): CELA2B KLHDC7A ISG15 MRTO4 ESPN RNF223 PAX7 TTC34 TMEM52 GPR157 PLEKHN1 PEX14 MMP23B PRAMEF6 ACAP3 DDI2 ACTL8 MIB2 H6PD SLC35E2B NADK DFFB HTR6 PLOD1 RERE SRARP PADI3 SLC66A1 SLC25A33 FAAP20 VWA1 FBXO2 B3GALT6 RER1 CCDC27 RAP1GAP CCNL2 TNFRSF14 DRAXIN AADACL3 NBPF1 KCNAB2 KLHL21 TMEM51 CAMTA1 EXOSC10 AGRN HES2 SAMD11 NPHP4 FBXO6 NBL1 SDHB ENO1 AURKAIP1 TAS1R2 THAP3 CFAP107 FNDC10 CTNNBIP1 SPATA21 PINK1 MTOR OR4F16 CIROZ HNRNPCL1 C1orf174 CASZ1 TTLL10 PRAMEF17 GABRD CASP9 PRXL2B PLA2G2D PLA2G5 TNFRSF1B WRAP73 RPL22 CROCC PRAMEF12 TAS1R3 HES4 TMEM82 OR4F29 FAM43B DHRS3 PER3 SKI KLHL17 PRAMEF2 PLCH2 HSPB7 KIAA2013 HES5 PRAMEF8 ALDH4A1 TNFRSF4 CPLANE2 UBR4 PADI6 AKR7A3 PRAMEF19 PRDM16 NOL9 CDK11A AGTRAP SRM ATAD3C TAS1R1 SSU72 AJAP1 RCC2 PIK3CD TP73 PEX10 LZIC CDK11B DNAJC16 ARHGEF16 PLEKHM2 CAPZB PRAMEF5 MRPL20 FBXO44 PDPN PRAMEF10 KIF1B RNF186 UTS2 PRAMEF18 USP48 HES3 TNFRSF9 RBP7 SPSB1 VAMP3 PANK4 GNB1 CENPS-CORT CLSTN1 HP1BP3 ANKRD65 FBLIM1 UBIAD1 TMEM278 MTHFR DNAJC11 TNFRSF8 ACOT7 MORN1 PRAMEF13 CORT DISP3 ARHGEF19 TPRG1L PUSL1 AKR7L EIF4G3 PLA2G2C PRDM2 ERRFI1 NMNAT1 MAD2L2 SCNN1D NPPB NECAP2 NBPF3 FBXO42 CALML6 NOC2L ALPL CTRC ATAD3A UBE2J2 UBE4B AKR7A2 FAM131C TNFRSF25 CLCN6 DFFA ARHGEF10L NPPA RNF207 PERM1 MICOS10-NBL1 TMCO4 CLCNKA MXRA8 PRAMEF1 OR4F5 PLA2G2F KAZN MEGF6 MMEL1 CDA SH2D5 TNFRSF18 KIF17 CPTP EFHD2 PRAMEF14 ZBTB17 PADI1 PHF13 CAMK2N1 AGMAT SLC2A5 MFN2 CEP104 IGSF21 C1orf159 ATP13A2 FHAD1 MUL1 PRAMEF9 PADI2 SZRD1 TARDBP PADI4 CA6 VWA5B1 LRRC47 DDOST SLC25A34 DVL1 PRAMEF20 ECE1 CFAP74 MFAP2 ATAD3B PRAMEF7 CELA2A LRRC38 TMEM201 ANGPTL7 ICMT UQCRHL VPS13D PRAMEF4 ACTRT2 PRAMEF22 PLA2G2E OR4F3 EMC1 SPEN GPR153 SLC45A1 CLCNKB EPHA2 OTUD3 MICOS10 AADACL4 ZBTB48 C1QTNF12 PLEKHG5 MASP2 SLC2A7 PRAMEF11 IFFO2 INTS11 PGD PRKCZ SDF4 CHD5 TMEM240 PLA2G2A UBXN10 PARK7 MIIP PRAMEF15

Column: pmed.1002201.s013.xlsx-allSamples_deletion-2p23_1; pmed.1002201.s013.xlsx-HR_HER2-_deletion-2p22_3
Caption: HR−/HER2− samples in order to control for disease subtypes. Focal peaks are listed in **S4 Table**  Gistic2 results.(XLSX)  Click here for additional data file
Genes (6): SPAST YIPF4 SLC30A6 MEMO1 DPY30 NLRC4

Column: pmed.1002201.s013.xlsx-allSamples_deletion-5q21_1
Caption: HR−/HER2− samples in order to control for disease subtypes. Focal peaks are listed in **S4 Table**  Gistic2 results.(XLSX)  Click here for additional data file
Genes (13): CHD1 ST8SIA4 GIN1 FAM174A MACIR PPIP5K2 EFNA5 FBXL17 RGMB PAM NUDT12 SLCO4C1 SLCO6A1

Column: pmed.1002201.s013.xlsx-allSamples_deletion-4p15_32; pmed.1002201.s013.xlsx-HR_HER2-_deletion-4p15_32
Caption: HR−/HER2− samples in order to control for disease subtypes. Focal peaks are listed in **S4 Table**  Gistic2 results.(XLSX)  Click here for additional data file
Genes (6): LAP3 CLRN2 MED28 DCAF16 FAM184B QDPR

Column: pmed.1002201.s013.xlsx-allSamples_deletion-7q11_23
Caption: HR−/HER2− samples in order to control for disease subtypes. Focal peaks are listed in **S4 Table**  Gistic2 results.(XLSX)  Click here for additional data file
Genes (174): FAM133B TECPR1 RHBDD2 OCM2 CLDN4 PEG10 DNAJC30 CCDC146 FZD1 STEAP4 CALN1 STX1A CROT UPK3B TRIM74 ABCB4 ZNF394 CLIP2 TMEM130 FZD9 STEAP2 ABHD11 SAMD9 DYNC1I1 CACNA2D1 ATP5MF BUD31 ABCB1 STYXL1 NCF1 MTERF1 MAGI2 CCL26 BAZ1B TEX47 PDK4 HIP1 TAC1 TRRAP TBL2 NSUN5 TFPI2 SPDYE5 SRI TMEM270 ARPC1B AZGP1 SAMD9L CDK6 FKBP6 EIF4H SEMA3E BUD23 KRIT1 GSAP ZNF3 PDAP1 ZNF789 ZNF655 BAIAP2L1 LRRD1 TYW1B GTF2IRD2 ZBED8L CYP3A7-CYP3A51P GNAT3 CLDN12 CDK14 TMEM243 ADAM22 COL1A2 TMEM120A PON1 PON2 GTF2IRD1 AUTS2 ZSCAN21 ELN SEMA3D CASD1 CASTOR2 AKAP9 PCLO CD36 GATAD1 ZKSCAN5 TMEM248 POM121C ANKIB1 VPS50 LIMK1 ASB4 SSC4D FGL2 SBDS GNAI1 CFAP69 RFC2 GTF2I GTPBP10 SEMA3A RSBN1L PEX1 SGCE SRRM3 LMTK2 HGF GNGT1 CCL24 TRIM50 SDHAF3 GJC3 STEAP1 OR2AE1 YWHAG GTF2IRD2B DLX6 ELAPOR2 CLDN3 TMEM60 SEMA3C HSPB1 LAT2 DBF4 POM121 CPSF4 ARPC1A CALCR GALNT17 PHTF2 CYP51A1 PTPN12 PTCD1 PON3 ATP5MF-PTCD1 DMTF1 MDH2 CYP3A4 BCL7B METTL27 ASNS ZSCAN25 ZP3 TYW1 BRI3 CYP3A5 ZNF804B CYP3A7 VPS37D HEPACAM2 POMZP3 TRIM4 DTX2 RCC1L MLXIPL PPP1R9A RUNDC3B SLC25A40 KPNA7 BHLHA15 SPDYE8 DLX5 SMURF1 BET1 TRIM73 GNG11 RBM48 GRM3 POR CYP3A43 RABGEF1 SLC25A13 ZKSCAN1 NPTX2

Column: pmed.1002201.s013.xlsx-allSamples_deletion-10q26_13_2
Caption: HR−/HER2− samples in order to control for disease subtypes. Focal peaks are listed in **S4 Table**  Gistic2 results.(XLSX)  Click here for additional data file
Genes (299): EXOC6 CYP2C18 LGI1 BLNK TECTB CLRN3 PLEKHA1 PITX3 CHST15 TACC2 INA TNKS2 ADAM8 PYROXD2 SORCS1 PIK3AP1 NANOS1 TCERG1L FAM53B GOLGA7B SFRP5 ZFYVE27 DMBT1 R3HCC1L LOXL4 ATP5MK NHLRC2 BORCS7 ACADSB CCNJ BAG3 MXI1 CPXM2 ABLIM1 HIF1AN CYP26C1 SPMIP5 EBF3 PLPP4 ADGRA1 AS3MT CYP17A1 PWWP2B LZTS2 FHIP2A ZNF518A CALHM3 GSTO1 CYP2C9 TLX1 RBM20 ELOVL3 PRAP1 CHUK ERLIN1 DUX4 PNLIPRP2 COX15 PKD2L1 FAM24A CCDC186 DENND10 FRA10AC1 SUFU WBP1L HHEX ARMS2 CWF19L1 SORCS3 GFRA1 TRUB1 PI4K2A MCMBP FRAT1 SLC18A2 MYOF FOXI2 ZRANB1 MORN4 WDR11 PAX2 DNTT KNDC1 CALY DPCD ECHS1 SHTN1 NPS VENTX UBTD1 TUBGCP2 PGAM1 ADRB1 CTBP2 C10orf90 STK32C NRAP UROS FFAR4 INPP5A KCNK18 NOC3L HMX3 GRK5 BCCIP ZDHHC16 GLRX3 SLC25A28 PNLIPRP3 UTF1 POLL CFAP58 PRLHR KAZALD1 ANKRD2 FAM24B GPR26 LCOR TEX36 BUB3 ARHGAP19 ARMH3 CUZD1 VTI1A XPNPEP1 NPM3 MRPL43 MMS19 DCLRE1A EDRF1 PSD HMX2 WNT8B CFAP43 FUOM VAX1 TRIM8 ZNF511 FBXW4 INPP5F LDB1 RGS10 HPS1 OAT BTRC SPRN FBXL15 CC2D2B CYP2C19 SORBS1 SLC68A1 BTBD16 HABP2 ADRA2A GSTO2 CUEDC2 SLF2 FANK1 SEC31B PNLIPRP1 ATE1 BLOC1S2 SFR1 PPP1R3C MGMT HPSE2 AVPI1 SFXN4 DUSP5 TLL2 NKX1-2 NKX2-3 CALHM1 DOCK1 MKI67 LRRC27 CUTC CPEB3 SLIT1 DNMBP CASP7 BTAF1 COL17A1 SLC35G1 C10orf120 ALDH18A1 PLEKHS1 GPAM NEURL1 CNNM2 LBX1 TM9SF3 ITPRIP ABCC2 CPN1 SEC23IP GOT1 MMP21 EMX2 SMC3 INSYN2A ATRNL1 PDZD7 SCD PDCD11 PAOX FGF8 C10orf95 HTRA1 OPALIN ENO4 TCF7L2 CYP2E1 NDUFB8 VWA2 TBC1D12 FRAT2 ARL3 IKZF5 SH3PXD2A HSPA12A FGFR2 FAM204A OGA NSMCE4A CNNM1 SYCE1 IDE SMNDC1 DPYSL4 NFKB2 PDZD8 HELLS FGFBP3 ACTR1A RBP4 MARVELD1 C10orf88 NT5C2 SHOC2 PTPRE PDE6C RAB11FIP2 ENTPD1 EEF1AKMT2 ABRAXAS2 TAF5 PPP2R2D DHX32 PPRC1 HPS6 PSTK CFAP46 NOLC1 EIF3A EXOSC1 BBIP1 AFAP1L2 MTG1 SFXN3 CCDC172 C10orf62 RRP12 SEMA4G TCTN3 KIF11 MARCHF5 HECTD2 KCNIP2 JAKMIP3 STN1 SFXN2 TDRD1 FRG2B CYP26A1 PDCD4 ZDHHC6 ENTPD7 LHPP GBF1 CACUL1 PNLIP HOGA1 BNIP3 TIAL1 ADD3 PLCE1 CEP55 ACSL5 SLK ADAM12 PCGF6 NKX6-2 PRDX3 CRTAC1 CYP2C8 CALHM2 PDLIM1 ACSM6

Column: pmed.1002201.s013.xlsx-allSamples_deletion-19p13_2
Caption: HR−/HER2− samples in order to control for disease subtypes. Focal peaks are listed in **S4 Table**  Gistic2 results.(XLSX)  Click here for additional data file
Genes (314): ELAVL3 CRB3 PODNL1 STXBP2 EPS15L1 ZNF358 ZNF333 TIMM44 ZNF433 PSPN TNFSF14 HAUS8 RAB3D KRI1 CCL25 TECR DAND5 TEKTL1 PRKCSH ZNF136 JAK3 PNPLA6 EVI5L AP1M1 PEX11G SMARCA4 S1PR2 OR10H3 RFX1 PRAM1 C3 CHERP DNMT1 CC2D1A ATG4D OR7A17 ZNF121 ZNF700 RNASEH2A OR7G2 YJU2B NDUFB7 ZNF560 TRMT1 CPAMD8 SWSAP1 CASP14 OR7D4 MBD3L3 OR7A5 ANGPTL8 S1PR5 AKAP8L EPHX3 CTXN1 NFIX TSPAN16 DNAJB1 COL5A3 USHBP1 C19orf44 OR2Z1 SIN3B MED26 XAB2 TIMM29 CDKN2D MBD3L2 GTF2F1 SLC35E1 USE1 UNC13A CYP4F12 CACNA1A ZSWIM4 MYO9B KLF2 FBXL12 GPR108 MCEMP1 FARSA MRI1 SYCE2 TMEM205 COLGALT1 TRIP10 BABAM1 QTRT1 ZNF564 SPC24 GET3 NACC1 EIF3G PPAN-P2RY11 PLVAP ABHD8 GIPC1 ARRDC2 PIN1 WDR83 CYP4F8 CYP4F11 HACL2 YIPF2 ICAM1 ZNF791 ZNF414 DCAF15 MAN2B1 RTBDN GADD45GIP1 ZNF625 DHPS NOTCH3 SLC25A23 PGLYRP2 TUBB4A ZGLP1 IL27RA ZNF563 NIBAN3 TRIR KLF1 ZNF559-ZNF177 CYP4F2 LDLR DNM2 AKAP8 ZNF846 ECSIT SLC1A6 RAB11B PCP2 FCHO1 ELOF1 ZNF799 RASAL3 F2RL3 PKN1 OR7C2 PDE4A IER2 TNFSF9 CALR3 RAB8A UBL5 ZNF439 ZNF266 OR10H2 GTPBP3 SLC44A2 CD209 ZNF561 OR7G1 SYDE1 MUC16 ACP5 ZNF442 EPOR CLEC4M DOCK6 ZNF440 TRAPPC5 CARM1 SNAPC2 B3GNT3 ELAVL1 ZNF558 SH2D3A SMIM7 INSR CIB3 ZNF177 RETN ZNF491 BRD4 CYP4F22 ADAMTS10 MBD3L4 DENND1C RLN3 TMED1 OR7D2 OLFM2 PLPPR2 CERS4 CNN1 CDC37 ZNF490 ZNF844 ANGPTL4 HNRNPM MRPL34 CLEC17A ZNF69 PET100 DDX39A ICAM4 MAP1S ICAM5 MAP2K7 DNASE2 SHFL GCDH HOOK2 MRPL4 RAD23A SAMD1 ILF3 NR2F6 OR10H4 DDA1 HSH2D SLC25A41 PGLS MCOLN1 LRRC8E CCDC124 MBD3L1 TPM4 CAMSAP3 ACTL9 ICAM3 FBXW9 MYO1F C19orf53 PPAN ZNF20 OR10H1 NXNL1 P2RY11 CALR ADGRL1 INSL3 ZNF441 OR10H5 KCNN1 OR7C1 ADGRE1 ZNF559 SLC5A5 AP1M2 ZNF709 MARCHF2 ZNF653 ADGRE3 FAM32A ZNF763 ZNF426 RAVER1 ZNF878 RPS28 ARHGEF18 OCEL1 ADGRE2 C19orf38 ANGPTL6 MAST1 FDX2 ASF1B TNPO2 MBD3L5 ZNF823 ZNF562 OR7A10 PTGER1 BRME1 RPL18A ANKLE1 FBN3 JUNB BST2 TYK2 WIZ FCER2 OR7G3 ZNF627 ZNF44 CCDC159 WDR83OS KANK3 KEAP1 NWD1 CYP4F3 LYL1 SLC27A1 ZNF699 ANO8 CD70 PALM3 OR1M1 NANOS3 OR7E24 MVB12A OR1I1 PRDX2 RDH8 ZNF317 TMEM38A BEST2 SAXO5 CD320 KANK2 KHSRP ZNF557 VAV1 ODAD3 NDUFA7 RGL3 CLEC4G STX10 ZNF443 TMEM221 PRKACA

Column: pmed.1002201.s013.xlsx-allSamples_deletion-2p15
Caption: HR−/HER2− samples in order to control for disease subtypes. Focal peaks are listed in **S4 Table**  Gistic2 results.(XLSX)  Click here for additional data file
Genes (1182): ZNF638 PLGLB1 CIMIP2C CGREF1 RGPD8 ASXL2 TBC1D8 COPS8 NAT8 RGPD5 ABHD1 TTL ECRG4 CARF SLC16A14 CAPG EIF2AK3 SLC40A1 CATSPERT TMEM163 RNF149 TMEM37 SNRNP27 MSGN1 SLC4A10 POLE4 RNPEPL1 THNSL2 UGT1A9 WDR35 MAP3K20 NDUFS1 ADI1 HSPE1 TWIST2 MTA3 DBI PTPN4 ASAP2 CREG2 GALNT3 CHN1 ADGRF3 LTBP1 ACTR1B SH3RF3 ALPG ZNF513 ARPC2 SCN9A FTCDNL1 STAT1 TLX2 PLEKHB2 AFF3 LANCL1 KCNIP3 RHBDD1 RPRM MAP2 OSR1 HDLBP SOCS5 NT5C1B ADAM17 CPO GPR75 RAB11FIP5 WDPCP ZNF2 DPYSL5 IL1A UGT1A10 SLC1A4 CREB1 STAM2 WDR75 CCDC142 TTC21B ACTR2 KIF1A WDCP TIGD1 IL18R1 EMILIN1 ING5 SULT1C4 INO80B BOLL MRPL19 EN1 INPP1 RGPD6 CAPN14 SULT1C2 AGXT ATF2 ARMC9 SH3BP4 SLC19A3 MAPRE3 KCNG3 NABP1 STK39 MFF FOXN2 IL1B NMI EPHA4 RBKS PPIG SPEG PCYOX1 ST3GAL5 C2orf78 REV1 PID1 GPD2 ACVR1 FN1 HES6 VAMP8 RPS27A SPR LRRFIP1 RAD51AP2 TRAPPC12 HDAC4 TXNDC9 TTN EHD3 IFT172 CHRNA1 NEUROD1 NRBP1 GDF7 RHOB POLR1B ZC3H8 KLHL30 RNF103 ARL5A MAP4K4 SPHKAP COQ10B ATOH8 FER1L5 LNPK RALB SPATS2L GMPPA SFXN5 ZNF385B ITGB1BP1 CFAP221 FARP2 IL1R2 B3GNT7 LRATD1 COL4A3 HTR2B FEV TMEM87B TCF23 DHRS9 SFTPB MSH6 AUP1 RBM44 GAREM2 CYTIP REG3G HOXD8 SLC38A11 WDR43 RUFY4 PRR30 FBXO11 KIDINS220 DDX1 MCM6 RNF25 NAGK NCKAP1 ATIC SESTD1 ORMDL1 HSPD1 EPCAM DHX57 SLC25A12 CFAP36 CMKLR2 PLCL1 WIPF1 DYNC2LI1 SLC4A3 CTNNA2 CRYGA NCKAP5 SDC1 RESP18 LYPD6 YIPF4 MYO7B KCNK12 DNAH6 HOXD9 GPATCH11 MYO3B WBP1 PLGLB2 DYSF DUSP19 HNRNPLL ALS2 DNAJB2 REEP1 PDE11A CSRNP3 MARCO DEMA1 POTEE FIGN EPB41L5 ASIC4 KIF5C PTPRN KRCC1 RHOQ DPP4 TSLIG3A SCTR GAD1 TNS1 TACR1 HOXD1 NGEF RBM45 DYNC1I2 CNOT9 HYCC2 DIS3L2 MEIS1 SLC39A10 STON1-GTF2A1L SUCLG1 SCN7A REG1B DGKD LCT LAPTM4A FKBP1B STK25 SLC4A1AP TNP1 CCDC88A CHRNG KCNE4 PROKR1 ILKAP KLHL29 FSHR TMEM237 ALKAL2 PDCL3 SEMA4F GLB1L LRPPRC EPC2 CERKL PARD3B CHST10 PPP1R7 FAM117B KCNF1 MEMO1 HS6ST1 MFSD2B TUBA4A KANSL1L YPEL5 CRIPT MBOAT2 CWC22 MAB21L4 ZFP36L2 METTL8 ANKRD44 KLF7 SLC3A1 TRIM43 KCMF1 CCDC141 TGFBRAP1 CD8A PRKD3 EFEMP1 FZD7 TM4SF20 ZDBF2 ANXA4 RBM43 TMEM177 ACYP2 PMS1 MALL ARHGAP25 CCDC138 CAB39 PCARE CYP27C1 PAIP2B IL37 CFAP210 HK2 TTLL4 CLHC1 TMEM178A XDH ANKAR ARID5A FAM124B RGPD1 RAB3GAP1 ACTR3 MFSD6 YWHAQ OXER1 UBXN2A PAX3 NYAP2 COA5 LRP2 TMEM185B THUMPD2 COBLL1 NCK2 IHH CCT4 C2orf42 MXD1 KLF11 KCNJ13 DQX1 SPATA3 FIGLA APOB AQP12A MCFD2 SLC35F5 WDFY1 HECW2 GCKR PTCD3 PLA2R1 XRCC5 IL36RN RNF144A CRYBA2 TRPM8 STK36 NBEAL1 RAMP1 C2orf69 FRZB GGCX TET3 MYCN LYPD1 DRC11 RSAD2 SLC30A3 PKP4 REG1A ST6GAL2 ADRA2B UXS1 COL3A1 CACNB4 UGT1A8 PPM1B IFT54 PIKFYVE FAP ECEL1 NIF3L1 CIMIP5 NOP58 NOTO FASTKD1 MDH1B BCL2L11 NRP2 ERMN HADHB ATP6V1E2 XIRP2 LIPT1 STPG4 CASP10 PLB1 PAPOLG RASGRP3 DNAJC5G RNF103-CHMP3 DLX1 TLK1 FHL2 NMUR1 SMYD1 SLC9A4 ZNF512 MTX2 ATG16L1 IGFBP2 POMC DNAAF10 AGBL5 ATAD2B GPR39 C2orf76 MAP3K2 ASNSD1 ANKRD53 LCLAT1 PDK1 ATRAID PUM2 KANSL3 SAP130 C2orf15 CXCR2 NEMP2 BIN1 CALM2 TSGA10 DAPL1 SLC23A3 SERPINE2 KDM3A NEURL3 TRIM54 PELI1 IMMT EVX2 TRABD2A G6PC2 PFN4 IWS1 PLEKHM3 NAB1 TPRKB HADHA PNKD LY75-CD302 RANBP2 KLHL23 SMC6 RND3 PLEK PPP1R21 TMEM169 VAMP5 FKBP7 LIMS3 RTN4 MAL EFHD1 ANAPC1 EIF4E2 ANKZF1 ABCG5 PRLH FASTKD2 TIMCC CMPK2 IFIH1 COX7A2L CYP20A1 ANKRD39 FAM178B RAB6D C2orf66 CIRSR MTHFD2 XPO1 SSB ADCY3 PRPF40A POU3F3 NOSTRIN STEAP3 R3HDM1 VRK2 BCL11A GPR155 AMER3 PTMA ICOS VMA22 SIX3 CCDC148 LYG1 ZC3H15 MRPS5 FANCL ITGA4 FAM171B IL38 MMADHC USP39 SRD5A2 PCBP1 CAPN13 SLC4A5 TSLIG2 EGR4 WNT6 MSH2 DUSP2 NMS MTLN ABCB6 UBXN4 DNAJC10 CCT7 ARL4C SPTBN1 PREPL PAX8 PPP4R3B PPP1CB PNO1 VWA3B NOL10 EIPR1 SP5 NFE2L2 EPAS1 PHOSPHO2-KLHL23 MAP3K19 SAG CHRND TMEM18 AQP12B ACVR2A SCN2A DUSP28 UBE2F INO80D BUB1 FMNL2 ACMSD NDUFB3 ID2 PRSS56 GLS POLR2D GULP1 SNX17 CAPN10 PEX13 CERS6 ANO7 ACTG2 LGALSL MDH1 FAHD2B GPAT2 SPOPL SMPD4 NEU4 LIMS1 FNDC4 TMEM198 NEB ACKR3 CHMP3 VIT SOX11 PECR COPS7B VAX2 CFC1 MPHOSPH10 LHCGR CD207 FSIP2 STRADB CKAP2L UGT1A3 EIF5B MARCHF4 COL6A3 CYP26B1 ATP5MC3 TEX261 PROM2 CHCHD5 PER2 PSMD1 STRN FOSL2 CAMKMT AFTPH POLR1A TRIB2 MRPL30 SNORC TUBA3E ROCK2 SOWAHC EDAR KRTCAP3 ABCA12 BOLA3 CLASP1 HOXD13 CTLA4 SLC5A6 AGAP1 STAMBP GPR17 OR6B3 SH3YL1 GCFC2 SELENOI NIFK INPP5D MCEE MBD5 PPP3R1 CXCR4 USP40 CYP1B1 MOGAT1 TCF7L1 PTRHD1 PTPN18 NEU2 SIX2 ASTL METTL5 PPP1R1C MITD1 SP100 GEMIN6 IL1RN INPP4A SATB2 ATL2 FAM228A UGT1A5 UPP2 DLX2 GTF3C3 THAP4 GPR75-ASB3 CFLAR SNRPG APLF RPL37A DNAH7 MYT1L DAW1 MRPL44 HOXD10 DTNB SLC11A1 WDSUB1 HNMT ACADL MOB1A DPP10 TMEM131 STK11IP CDCA7 HNRNPA3 ADD2 GNLY SLC9A2 EFR3B GPBAR1 BCS1L HOXD11 IL33R COL4A4 CCDC74B FBXO48 ITM2C KCNJ3 SF3B6 DNAJC27 NCAPH PKDCC SCN1A HOXD12 TTC32 NLRC4 DARS1 PIGF RAB6C TFPI UGT1A6 CEP68 LY75 ALMS1 SLC35F6 CRACDL CENPO MERTK DNMT3A DYTN GRHL1 ARL6IP6 SF3B1 SRSF7 ATG9A LBX2 RETSAT SULT6B1 GIGYF2 CDC42EP3 WDR54 GPC1 SOS1 GALNT13 SCLY TPO HAAO ABCB11 EMX1 SANBR VIL1 ANKRD36 GYPC ZEB2 RRM2 IDH1 DNER ITSN2 MLPH UGT1A7 PCGF1 LYPD6B DTYMK PXDN TFCP2L1 IL36B STK16 CYBRD1 UNC80 IRS1 RPIA ATG4B TRIP12 RAPH1 ODC1 GORASP2 CD302 IKZF2 RMDN2 PDE6D CATIP DCAF17 COPS9 CLEC4F CAD MOB4 GTF2A1L ERCC3 STARD7 RTKN FZD5 AAMP MTERF4 HEATR5B ASB18 MRPS9 ATP6V1C2 CCNT2 NPAS2 SFT2D3 MSTN DDX18 TTC7A HS1BP3 RPL31 GREB1 FBLN7 STK17B VPS54 LONRF2 PRKAG3 SPRED2 LYG2 MATN3 CRYGD SLC30A6 UBR3 NHEJ1 POTEF SGPP2 TEX44 TMEFF2 ABI2 GCC2 PRADC1 PDCD1 INHA FAM161A PSMD14 MZT2B CYS1 OTOS CNNM4 TSPYL6 AGPS WDR12 NFU1 CXCR1 IMP4 QTMAN SCG2 CYRIA RDH14 ITGAV PRKRA CASP8 MOGS CAVIN2 GLI2 NT5C1B-RDH14 UGT1A1 FLACC1 CFAP65 HOXD4 TMEM214 HSPE1-MOB4 PREB SP110 RPS7 UNC50 EVA1A HIBCH TTC31 CENPA RNF181 EIF2B4 PRKCE PRR21 CPS1 RAB17 CCDC85A FOXI3 RABL2A MGAT5 KCNK3 PJVK HJURP TUBA3D METAP1D MPP4 SUPT7L NTSR2 PNPT1 C2orf80 ICA1L CCNYL1 ERBB4 TP53I3 C2orf81 TGOLN2 OLA1 E2F6 SMARCAL1 ATP6V1B1 ITPRIPL1 ACP1 ETAA1 COLEC11 ACOXL TNFAIP6 KLHL41 CALCRL CIMIP6 TSN SERTAD2 UGP2 SPAST PASK ORC4 GKN1 HPCAL1 C2orf68 EIF2AK2 VSNL1 RAB1A FABP1 ITGA6 SPC25 UGT1A4 SLC5A7 CYP27A1 GAL3ST2 RETREG2 RGPD4 DNPEP BABAM2 GFPT1 SCN3A CCDC150 B3GNT2 ANKRD23 EXOC6B INHBB CPSF3 COX5B PLEKHH2 FARSB CNOT11 CIAO1 BMP10 DOCK10 ASPRV1 KIF3C CNRIP1 ASB1 IL36G RIF1 TEKT4 MRPL33 AKAP19 TTC27 REL ZNF804A C2orf72 ACVR1C GPN1 RPE TMEM182 CDKL4 MPV17 C1QL2 TMEM150A FBXO36 MAP4K3 LOXL3 ANKMY1 ORC2 MARCHF7 CFC1B CNNM3 AMMECR1L LRRTM1 OBSL1 IGFBP5 TRAK2 UGGT1 CTDSP1 NDUFAF7 IAH1 LRRTM4 CD8B ZFAND2B EML4 CD28 PDE1A PLEKHA3 CLK1 MAT2A MGAT4A UBE2E3 BARD1 KHK MRPL35 VWC2L M1AP GPR35 ALPP SGO2 FAHD2A DGUOK HOXD3 AOX1 SMYD5 MTIF2 DUSP11 GEN1 ERLEC1 LMAN2L EEF1B2 OTOF BOK ARHGEF4 SEMA4C SPP2 FAM110C KCNH7 CRIM1 OSGEPL1 GMCL1 CLIP4 BMPR2 THADA GCA LBH ACSL3 MREG ADAM23 INSIG2 NXPH2 CCDC93 TIA1 OST4 FOXD4L1 NUP35 BIRC6 SP3 DOK1 SPDYA COMMD1 CUL3 METTL21A TAF1B MORN2 ALLC SUMO1 ANKRD36B FEZ2 NRXN1 HTRA2 ZC3H6 ZSWIM2 IL1R1 TMBIM1 TANK PROC SPAG16 FBXO41 GRB14 ZNF514 HAT1 TANC1 USP37 CHPF ARHGAP15 DRC1 AGFG1 LPIN1 ZAP70 SRBD1 COL5A2 CRYGC OR6B2 PTH2R SNRNP200 SLC20A1 GPR45 REG3A CHAC2 NUCLEOLIN NBAS NPPC ITGB6 SLC67A2 RFTN2 NDUFA10 SP9 USP34 DES ZNF142 DPY30 TOGARAM2 EML6 MYL1 RAB10 EHBP1 PGAP1 CDK15 B3GALT1 GTF3C2 CCL20 ZNG1B ANTXR1 AAK1 RAPGEF4 GKN2 STON1 PPM1G RGPD2 ASB3 WDR33 PLCD4 ELMOD3 KCTD18 GALNT14 CIB4 OTX1 TYW5 QPCT BZW1 SNED1 IFT70A BAZ2B BBS5 GALM RFX8 IL18RAP FAM168B PHOSPHO2 SH2D6 RBMS1 SPATA31H1 TRMT61B SLC8A1 CNTNAP5 SP140L CNPPD1 CDK5R2 GBX2 ANKRD30BL SPMIP9 SLC66A3 PPIL3 CEBPZ SULT1C3 ABCG8 NR4A2 NPHP1 CCDC121 TMSB10 TRIM43B CNGA3 LDAH OSBPL6 TUBA4B RNASEH1 GALNT5 KYNU UCN PSME4 TBR1 SNTG2 STAT4 CCDC74A C1D LIMS2 SP140 CRYGB ZRANB3 TMEM127 MZT2A D2HGDH ALPI ARHGEF33 THSD7B RMND5A KCNS3 GPR148 MYO1B GCG SCRN3 PDIA6 GPR55 IL36A ALK PSD4 NCOA1 PUS10 WNT10A ESPNL TMEM17 DCTN1 LRP1B TGFA AP1S3 ITPRID2 RGPD3 IL36R MRPL53
